Paper: PMC10922917
Gene lists read by software from the paper's tables and supplementary files (Rummagene). Names were converted to human gene symbols, whatever the organism studied; row order is not kept.

Column: v319.xml-Table_1-Unnamed_0
Genes (19): ATP5PF, F7, F2, F8, C6, C9, ID1, F9, F12, C3, F5, F10, F3, C5, C7, C12orf57, C4A, F11, C2
